Paper: PMC9060359
Source: Rummagene, which extracts columns of genes from supplementary tables. Genes are given as human symbols even where the study used another organism, and not in the table's order.

Column: pgen.1009638.s007.xlsx-Hippocampus-Unnamed_4
Caption: liver, muscle, and fat, and with mTOR signalling in the muscle (S2B–S2D Fig and **S2 Data**)  Ingenuity canonical pathways.IPA canonical pathways enriched in differentially expressed genes in SHR-Tti2+/- vs. wild type SHR rats in the hippocampus, liver, muscle and perirenal adipose tissue.(XLSX)  Click here for additional data file
Genes (6): IL6R DNAJB1 ZBTB16 HSPA5 ACER2 S1PR3

Column: pgen.1009638.s007.xlsx-Fat-Unnamed_4
Genes (19): ARPC2 ZBTB16 TIPARP UBR1 ZEB1 SKI STIP1 ATM ARHGAP10 ACSS1 XYLT1 ROR1 MED12 FRMD6 SULT1B1 NRP2 PTCH1 PDHB JARID2

Column: pgen.1009638.s008.xlsx-Liver-Ingenuity_Pathway_Analysis_-_Upstream_Regulators_-_LIVER
Caption: Additionally, IPA predicted SMG1 as a potential upstream regulator in the liver and hippocampus (**S3 Data**)  Ingenuity upstream regulators.Affected upstream regulators predicted by IPA from differentially expressed genes in SHR-Tti2+/- vs. wild type SHR rats in the hippocampus, liver, muscle and perirenal adipose tissue. Activation Z-score sis deduced from the direction and magnitude of the gene expression changes.(XLSX)  Click here for additional data file
Genes (496): IL1B IL3 MAP2K7 TAF4B NSA2 MCRS1 WDR82 PRAME ZC3H14 TRERF1 PRCP NCOA1 CREBZF FUT8 TP73 BCR EPAS1 ZSCAN10 GRSF1 RAP1A SPAG9 OLA1 WNT16 AURKB AKR1B1 GNAQ RACK1 LPIN1 MARCHF2 FHIT SLC9A9 PPP3R1 HMGB1 IKBKG SYF2 NKX2-3 CREBBP ADIPOQ SERPINA1 KLF2 SMG6 ACER3 PIAS1 COMMD1 EIF2AK3 BCS1L MAPK8 STK25 TXNIP KRAS ZFP36 PTPMT1 YEATS4 STAT5A NRG4 KLF1 FTH1 NME1 RFFL ZNF496 GATA1 SOD2 PLAGL1 MYC MYL9 PPARGC1A NFYA DDB2 GOPC XBP1 BCAR1 ITPR1 EID2 EGLN2 MAP4 CCT5 BTRC DDX24 CASR PDCD5 ZBTB33 DHX8 ARNT NUPR1 NOS2 HOXA10 TNFSF11 ONECUT1 TCF21 AR MITF MUC4 TWIST1 TCP1 ABCA7 PPARG AKT1 EGF ELAC2 TGM2 DUOX2 U2AF2 SIVA1 NR3C2 CTNS RPL22 MAGEA4 PARK7 OSM MTA2 PIK3R1 FKBPL PDE6H RAF1 HES6 CHCHD4 SCML2 PGAM1 MAP2K4 HSPA5 PLIN5 IL6 SPARC FAS NOX4 STAT5B MT-ND2 RHOA MTHFR BMI1 NAT8 POLDIP3 NUCLEOLIN SHC1 CREB3L3 TGFB1I1 CITED4 RPS6KB1 FBXO32 UIMC1 MDFI PPARA FTL APP FMO3 SLC13A1 HLTF RORC NRG1 BUB3 NFE2L2 HDAC3 CAMK4 ANGPT2 CEBPA USF1 ADCYAP1 IL5 MBD3 SNX6 GNA15 ZBTB8A STAT1 TFF3 F2 DCAF1 CDC20 CRTAP AIPL1 PRMT5 ZBTB5 JADE1 PNPLA8 GALR2 BCAP31 STAT3 BMAL1 PGR PCK1 EBF4 CGGBP1 ATN1 WRN HSP90AB1 ZBTB7C CASP8AP2 ZNF346 PER2 CSF3 FANCC GNA14 IGF1 DGAT1 GPD1 MET FGF19 AQP1 SRCAP LIPE SIRT6 VDR SP1 WDTC1 RNF126 HNF4A IFNG KAT2A NFATC2 SMAD7 PSMD10 PCYT1A PINK1 MAT1A PCLAF YY1 ZBTB49 KHDRBS2 CARHSP1 CYB5R4 ACOX1 ITM2B TRPC1 ATIC FTMT CAMKK1 KLHL3 NR1D1 RETN SPHK1 SERTAD2 TGFB1 LEP RECQL PTP4A1 ELOA BLM GNB2 RORA ITGB8 ING5 BRCA1 HIF1A BAX BAG1 TRAF7 OMA1 TXN PTPRJ PRKAG3 C1QL3 EPO SFRP1 NASP KLHL40 ESRRG CREB1 RACGAP1 GSK3B RASSF7 RXRA TTC5 CXCR4 CLOCK CAT ZFYVE16 GIMAP1-GIMAP5 TLR3 BMP6 WNT1 ATG9B KLF7 PDZD2 DHODH MEF2A HNRNPD MAPK13 DIABLO PTH GNB1 CMYA5 PDK4 TERT KLF5 NR5A2 RNF125 ING3 ADIPOR2 GATA2 ANGPTL8 LRRC4 ABL1 MUC16 FKBP4 PTEN MMP3 SMYD1 FGF4 ATM PRPF19 PDIA4 PRL DDX6 TSPYL2 WDR13 ACO1 PIN1 UGCG CITED2 P4HA1 UBE2E1 TCF4 SRD5A2 GCKR HNF1A RTN3 GATA3 FXYD1 INPPL1 NR4A1 MTOR PTGES ZNF451 IRF2 S100A9 PLK2 ESR1 TMBIM6 COQ7 CRY1 NFKBIA EP300 SIAH1 FOXO1 SSTR2 PKD1 NKAP USP49 NUBP1 ARMC10 FBXL12 TCF7L2 KDM1A RAB11A KIF11 CD38 ALDH1A1 CTNNBIP1 HMGN2 CCNE1 TOPBP1 LGALS9 MFN2 ERN1 CDT1 TSC2 NCOA2 KDM4D DNASE1L3 CUL4A ACE2 SYVN1 TUBB1 TNFAIP2 AP2A2 BMAL2 CDK2 TERF1 SUV39H1 TNF TSG101 JAK1 DUSP6 LEPR GPAM PRKAA2 PIN4 PMEPA1 TNFRSF1A HDAC5 TF VCAN HDAC8 HNRNPF FGF1 PER1 HSPA9 SP3 CAMKK2 P4HB KLF4 SCD PEX2 CXXC1 PPARGC1B ITPR3 AHR IFNA2 RNF144B PYHIN1 SLC2A4 IL1A LRAT TOP1 GCM1 PCBP4 POR CPEB2 USP42 KDM4A RAPGEF1 ZNF281 PSEN2 HEXIM1 PSEN1 CBX2 PPARD PPP3CB ZBTB20 VHL SAV1 LPIN2 HGF RUNX3 SALL2 LDLR NRIP1 PTPN3 PDX1 KRT19 PML EGLN3 SLC25A13 LPCAT1 IREB2 PDIA6 PI4K2A NR0B2 ATP7B SLCO1B3 TOP3A HSF1 SIRT1 HPGD SMARCB1 HTT FOXO3 KLF16 EIF4G2 COPS5 NR1I3 ACVR2B MACROH2A1 SOX4 GUCY1A1 FOXN2 MYRF ARV1 CABLES1 KHK RND3 ELOVL2 NEUROD1 NAB2 N4BP2L2 SREBF1 HIF3A E2F4 S100A2 INS TP53 CTSG GPS2 INSR NR3C1 TGFB2 PFKFB1 FOXO4 ELL NUMB CCNI HFE FAM3B EXOC3L1 CRY2 PLK1 ZNF197 STK11 ARHGAP1 LTB4R2 AKT3 IGF2 FOXG1 MAPT OVGP1 SPRY2 SP100

Column: pgen.1009638.s008.xlsx-Muscle-Ingenuity_Pathway_Analysis_-_Upstream_Regulators_-_MUSCLE
Genes (152): EIF2AK3 PRPF19 ZBTB16 CD38 ACACA SIN3B TFPI2 PLA2G10 PDLIM2 BFAR FA2H GH2 EIF4EBP2 GPC1 NFASC GRK2 NR3C1 NOD1 DGAT2 NEIL2 ZC3H14 NPFF PSMB8 STOX1 PER3 EBF1 SP1 ABCE1 TP63 FFAR4 DR1 NR1I3 PTEN EPAS1 CRY2 TAF5 CDO1 MYF5 ACSS2 CDK10 TNFSF11 KCNE3 LRBA HNRNPU STAU1 S100A11 TBX2 TCF3 SOX2 TGFB1 NUPR1 ATN1 WNT6 PER1 CELF1 TNF EPC1 SLC6A2 ARNT ETS1 MSX1 VGLL3 AR SLC18A2 ACSL5 PCYT2 TREM1 TICAM1 CAV3 MYLK2 ETV6 TNFAIP2 PSEN2 FZD9 FADD BHLHE41 GFI1 GHRL STAT6 SLC30A7 PTGER4 CIC MET GNAQ ZSCAN1 CDKN1C MAX SP110 AKIRIN1 ZNF76 NFYA CREM RUNX2 TFF2 HBP1 IL1B CRY1 SIM2 TRPC1 FOXO4 VRK2 IL5 CAMK2D PBX3 MYF6 BMAL1 LYL1 MAPK13 GATA1 CA2 PER2 GFAP NEK6 BARX2 SETD2 ID3 MEF2C ZNF143 FOXO1 CAV1 SOX15 POR ACKR1 SRPK1 INSIG2 PRDM5 TRAK2 SDC4 LAMC1 PABPN1 SREBF1 HTT CCN3 ID2 BDNF ACLY WNT7A MNT DLG1 RGS1 AGTRAP IL1RN TNFRSF12A CTBP2 NELFB VIM SOD1 SOCS2 SURF1 SLC6A3 CLOCK SMARCE1

Column: pgen.1009638.s008.xlsx-Fat-Ingenuity_Pathway_Analysis_-_Upstream_Regulators_-_PERITONEAL_FAT
Genes (133): USP37 MESP2 SPZ1 RACK1 CX3CR1 CXCR4 PRDM8 GPR37L1 RB1CC1 HAS3 CD24 IDH2 AFG3L2 HSP90AB1 GPI NR3C2 HSD17B4 TP53 CLOCK LY9 PPP4R3A FOXM1 PRKDC RAD50 NCOA1 CLDN1 EVC UBQLN1 GPR37 EREG PML NEUROG1 NCF1 FOS EIF4G1 C1QBP PPP4R3B FOXO1 NEUROD2 ESRP2 NEO1 ECM1 HINFP WNT7B PTCHD4 TOB1 FGF18 NFATC2 RLN1 CREB1 PLK4 STOML2 PTAFR SRC CERS2 RFX3 MGMT GRHL2 IFT57 PRKCD CUL7 SHH THRAP3 CCN6 CREM HAS1 TXK DCLK1 WNT3 FGF9 NOG SPOP GAS1 PLCD1 MESP1 PKD1 MAP3K3 SMURF2 OMA1 SIX1 DAB2IP TAF4B TET2 FOXO4 BMP15 WDR11 CAV1 ATR LCP2 TACC3 SMO BTC MYBL1 GSC DEF6 KCTD11 DHH TGFB1 GFPT1 LEF1 UGDH RNF111 FNIP1 LBX1 CPEB1 PPID TP53BP2 ZEB1 DDX19B IDH1 GPC6 ACVR1C HNRNPA2B1 NPPC CHD5 P2RY2 GRP JARID2 CHRD TRIM29 WNT7A BRCA1 FKBP8 RNASEL MFAP2 CDKN2C SUFU PLK2 SPP1 SFN BCL6B POU3F1 TPPP2
